Paper: PMC12264862
Source: Rummagene, which extracts columns of genes from supplementary tables. Genes are given as human symbols even where the study used another organism, and not in the table's order.

Column: ae5c01047_si_001.pdf-1-S21
Genes (8): FAU HTR1E RPS23 RPS25 RPS26 RPS27 RPS28 RPS29
